Paper: PMC11582803
Source: Rummagene, which extracts columns of genes from supplementary tables. Genes are given as human symbols even where the study used another organism, and not in the table's order.

Column: 41598_2024_80483_MOESM1_ESM.xlsx-Table_S3-Unnamed_1
Genes (1312): A1BG, A2ML1, A4GNT, ABLIM3, ACAA1, ACADSB, ACADVL, ACAN, ACAP2, ACAT2, ACE, ACOT13, ACP1, ACP5, ACP6, ACVRL1, ACY1, ACYP2, ADA2, ADAM22, ADAM23, ADAMTS13, ADAMTS15, ADAMTS5, ADAMTSL1, ADAMTSL2, ADGRE2, ADGRG1, ADH1A, ADH1B, ADH1C, ADH5, ADH6, ADH7, ADI1, ADIPOQ, ADSS1, AFM, AGRN, AGRP, AGT, AHSG, AIF1, AIF1L, AK1, AKR1A1, AKR1C4, AKR7A2, AKR7A3, ALAD, ALB, ALCAM, ALDH1A1, ALDH2, ALDH3A1, ALDH3B1, ALDOC, ALKBH3, ALPG, AMIGO2, AMY2A, AMY2B, ANG, ANGPT1, ANGPT2, ANGPTL1, ANGPTL4, ANKRD27, ANTXR2, ANXA1, ANXA11, ANXA2, ANXA4, ANXA5, ANXA7, AOC1, AOC2, AP2A2, APCS, APLP2, APMAP, APOA4, APOA5, APOB, APOBEC3G, APOC1, APOC3, APOE, APOF, APOH, APOL1, APOL3, APP, ARB2A, ARF4, ARFIP1, ARG1, ARHGAP25, ARHGAP45, ARHGEF25, ARL3, ARRB1, ARSB, ARSK, ART4, ASAH2, ASGR1, ASIP, ASPH, ASPN, ASRGL1, ATRN, ATXN3, AZGP1, B3GALT6, B3GLCT, B3GNT2, B3GNT8, B4GALT1, B4GALT2, B4GALT6, BCAM, BCAN, BDH2, BDNF, BGN, BID, BIN1, BLVRA, BLVRB, BMP10, BMP7, BOC, BPHL, BPIFA2, BPNT2, BRSK2, BST1, BTC, BTD, BTNL8, BTNL9, C1GALT1C1, C1QC, C1QTNF3, C1QTNF5, C1QTNF9, C1R, C1RL, C1S, C1orf198, C1orf56, C2, C3, C4BPA, C5, C6, C7, C8G, C9, CA1, CA10, CA11, CA13, CA3, CA6, CA8, CACNA2D3, CADM1, CADM3, CALCB, CAMP, CAPG, CAPN2, CASP3, CASS4, CAT, CBLN1, CBLN4, CCDC126, CCDC134, CCL11, CCL14, CCL17, CCL18, CCL21, CCL22, CCL23, CCL25, CCL28, CCL3, CCL3L1, CCL5, CCL7, CCL8, CCM2, CCN4, CCNH, CCS, CCT5, CD109, CD14, CD160, CD177, CD200, CD200R1, CD209, CD244, CD248, CD274, CD300A, CD300C, CD33, CD36, CD4, CD46, CD55, CD58, CD59, CD5L, CD7, CD72, CD8A, CDCP1, CDH17, CDH5, CDHR5, CDKN1B, CDNF, CDON, CEACAM8, CEL, CELA2A, CETN3, CFH, CFHR1, CFHR2, CFHR3, CFHR4, CFHR5, CFI, CFL2, CFP, CHAD, CHGA, CHGB, CHI3L1, CHI3L2, CHKB, CHL1, CHRD, CHST11, CHST12, CHST15, CHST4, CHST9, CILP2, CINP, CLEC11A, CLEC12A, CLEC4C, CLIC5, CLINT1, CLMP, CLN5, CLPS, CLSTN1, CLSTN2, CMPK1, CNDP1, CNP, CNPY3, CNRIP1, CNTFR, CNTN1, CNTN2, CNTN4, CNTN5, COCH, COL10A1, COL15A1, COL18A1, COL1A1, COL2A1, COL3A1, COL6A1, COL6A2, COL6A3, COL9A1, COLEC11, COMP, CPA4, CPB1, CPB2, CPLX1, CPM, CPN2, CPNE1, CPOX, CPQ, CPZ, CR2, CRADD, CRAT, CREB3L4, CREG1, CRELD1, CRISP2, CRISPLD2, CRKL, CRLF1, CRNN, CROT, CRTAC1, CRTAM, CRYBB1, CRYGD, CRYZ, CSF1R, CSF2RB, CSGALNACT2, CSRP1, CST1, CST2, CST3, CST4, CST5, CST6, CST7, CTRB1, CTRB2, CTSB, CTSD, CTSO, CTSS, CTSZ, CX3CL1, CXCL1, CXCL10, CXCL12, CXCL16, CXCL5, CXCL6, CYB5A, CYB5D2, CYB5R2, CYRIB, DAPK2, DARS2, DBNL, DCLK1, DCTD, DCTPP1, DCXR, DDOST, DDT, DDX19A, DDX19B, DECR1, DEFA5, DKK3, DLD, DLG3, DLK1, DLK2, DLL1, DLL4, DNAJB1, DNAJB12, DNAJB14, DNAJB4, DNAJB6, DNAJB9, DNER, DNPH1, DPEP1, DPEP2, DPP7, DPT, DPY30, DSCAM, DSG2, DTD1, DTD2, DUT, DYNLL2, EBI3, ECH1, ECHS1, ECI1, ECI2, ECM1, EDA, EDA2R, EDIL3, EFNA3, EFNA4, EFNB2, EGF, EGFL6, EGFLAM, EGFR, EGLN1, EIF1AD, ELANE, ELMO1, EMILIN3, ENDOU, ENG, ENGASE, ENO1, ENO3, ENPEP, ENPP5, ENPP6, ENPP7, ENTPD5, ENTPD6, EPB41, EPHA1, EPHA10, EPHA2, EPHA5, EPHB1, EPHB4, EPO, ERAP1, ERAP2, ERBB3, ERO1B, ESAM, ESD, ESM1, ESS2, ETFA, EVA1C, F11, F13B, F2, F5, F7, F8, F9, FABP1, FAH, FAIM, FAM151A, FAM171A1, FAM171B, FAM234B, FAM3B, FAM3D, FAS, FASN, FBLN1, FBLN5, FBP1, FBP2, FCER2, FCGR2A, FCGR2B, FCGR3B, FCMR, FCN1, FCN2, FCRL1, FCRL3, FCRL4, FCRL6, FCRLB, FER, FETUB, FGF23, FGFBP3, FGFR1, FGFR3, FGG, FGL1, FGR, FH, FIS1, FJX1, FKBP1B, FKBP2, FKBP4, FLII, FLRT2, FLRT3, FLT4, FMOD, FN1, FOLR2, FOXO3, FRZB, FSTL1, FSTL4, FTL, FUT3, FUT5, FUT8, G6PD, GAA, GALNT13, GALNT16, GALP, GAS1, GAS6, GATM, GCA, GCKR, GCLM, GDF15, GFER, GFRA1, GFRA2, GFRAL, GGH, GGPS1, GHR, GHRL, GKN2, GLA, GLCE, GLIPR2, GLRX, GLRX2, GLRX3, GLTPD2, GM2A, GMPR, GMPR2, GNLY, GNMT, GNPDA1, GNPTG, GOLM1, GPC1, GPC5, GPCPD1, GPNMB, GPX7, GRAP2, GREM1, GRN, GSN, GSR, GSS, GSTA1, GSTM3, GSTM4, GSTO1, GSTP1, GSTZ1, GUK1, GZMB, GZMK, H6PD, HADH, HAGH, HAMP, HAPLN1, HAPLN4, HAVCR1, HAVCR2, HBZ, HDGF, HDGFL3, HDHD3, HEBP1, HEXB, HEXIM1, HEXIM2, HGD, HGFAC, HHIP, HIBCH, HK2, HMG20B, HOMER2, HP, HPCAL1, HPGDS, HRG, HS6ST1, HS6ST3, HSD17B14, HSP90B1, HSPG2, HTATIP2, HTRA1, HYAL1, IBSP, ICAM1, ICAM5, ICOSLG, IDH1, IDI1, IDI2, IDS, IDUA, IFI16, IFIT3, IFNAR1, IGBP1, IGDCC4, IGF2R, IGFBP1, IGFBP2, IGFBP3, IGFBP4, IGFBP5, IGFBP7, IGFLR1, IGLL1, IGLON5, IGSF8, IL10RB, IL12B, IL12RB1, IL15RA, IL16, IL17RA, IL18RAP, IL1R1, IL1R2, IL1RAP, IL1RN, IL20RA, IL22, IL27RA, IL2RA, IL2RB, IL33R, IL36R, IL5RA, IL6R, IL6ST, INHBB, INHBC, INPP5B, INSL5, IRAG1, IRF3, ISG15, ISLR2, ISOC1, ITGA2, ITIH1, ITIH2, ITIH3, ITIH4, ITIH5, ITPA, ITPKA, IVD, JUND, KCNAB2, KDR, KIAA1549L, KIRREL2, KL, KLC1, KLK10, KLK11, KLK12, KLK13, KLK14, KLK3, KLK7, KLK8, KLKB1, KLRB1, KNG1, KPNA6, KREMEN1, KRT1, KRT20, KRT5, KYAT3, KYNU, LAG3, LAMC2, LANCL1, LARGE1, LAYN, LBP, LCN1, LCN2, LCP1, LCT, LDHA, LDHB, LDLRAP1, LEAP2, LECT2, LEFTY2, LEPR, LGALS2, LGALS3, LGALS3BP, LGALS4, LGALS8, LGALS9, LGALSL, LGMN, LGR4, LHB, LILRA3, LILRA4, LILRA6, LILRB1, LILRB2, LILRB3, LILRB5, LIPN, LMAN2, LMAN2L, LOXL3, LPO, LRIG1, LRP11, LRP12, LRP4, LRRC15, LRRTM4, LSAMP, LTBP4, LTF, LY75, LYPD3, LYPLAL1, LYVE1, LYZ, LZIC, MAD1L1, MAGI2, MAN1A2, MAN1C1, MAN2B2, MANBA, MANF, MANSC1, MANSC4, MAPK12, MAPK13, MAPK8, MAPK9, MAPKAPK2, MAPRE1, MAPRE2, MARK3, MASP1, MATN2, MATN3, MATN4, MAX, MBL2, MCEE, MCEMP1, MCF2L, MCTS1, MDGA1, MDK, MET, METAP1, MFAP4, MFGE8, MGAT1, MGAT2, MGAT4B, MGP, MIF, MINPP1, MMP1, MMP10, MMP12, MMP13, MMP19, MMP7, MMP8, MMP9, MOB1A, MPG, MPO, MPPED2, MRC2, MSMB, MSMP, MSR1, MST1, MTHFD2, MTHFS, MTHFSD, MTRF1L, MUC16, MVD, MX1, MXRA7, MXRA8, MYBPC1, MYG1, MYOC, MYOM2, MYORG, MYZAP, NAAA, NADK, NAGK, NAGLU, NAGPA, NANS, NAPG, NAXE, NBL1, NCAM1, NCAM2, NCAN, NDE1, NDST1, NECTIN4, NEK7, NELL1, NEO1, NETO1, NHEJ1, NID1, NID2, NIT2, NLGN1, NLGN4X, NMB, NME2, NMRAL1, NMRK1, NMT2, NNMT, NOG, NPDC1, NPL, NPNT, NPPA, NPPB, NPTX1, NPTX2, NPTXR, NPW, NQO1, NQO2, NRCAM, NRP1, NT5C, NT5C3A, NT5C3B, NT5DC3, NT5M, NTF3, NTM, NTN1, NTN4, NTNG1, NTRK2, NTRK3, NUCB1, NUDT1, NUDT2, NUDT5, OAF, OBP2B, OGN, OLFM2, OLFML3, OMG, OSMR, OTC, OVCA2, OXT, PAICS, PAM, PARK7, PATE4, PCBD2, PCDH10, PCDH9, PCNP, PCOLCE, PCSK1, PCSK2, PCSK7, PCSK9, PCYOX1, PDCD1LG2, PDCD6, PDCD6IP, PDE4A, PDGFD, PDGFRA, PDGFRB, PDGFRL, PDHX, PDIA5, PDLIM1, PDLIM4, PDXK, PEAR1, PEBP1, PECR, PENK, PF4V1, PFKM, PGLYRP1, PGLYRP2, PGLYRP3, PGM1, PGRMC1, PHEX, PHPT1, PI3, PIANP, PIGR, PILRA, PIN4, PIP, PIR, PKDCC, PKLR, PKP2, PLA2G12B, PLA2G2A, PLA2G7, PLA2R1, PLAAT2, PLAT, PLAU, PLAUR, PLCG1, PLCG2, PLEK, PLEKHA1, PLEKHA7, PLG, PLOD2, PLTP, PLXNA1, PLXNA4, PLXNB2, PLXNC1, PMM2, PMVK, PNKP, PNLIP, PNLIPRP1, PNLIPRP2, PNP, POFUT1, POFUT3, POGLUT3, POLI, POLM, POR, POSTN, PPA1, PPA2, PPCS, PPIC, PPID, PPIE, PPIL1, PPP1R14A, PPP1R1A, PPT1, PRCP, PREP, PRG2, PRKCA, PRKCSH, PROC, PROK2, PROS1, PRSS2, PRSS22, PRSS27, PRSS3, PRSS57, PRTN3, PRXL2A, PSAP, PSAPL1, PSAT1, PSG4, PSG5, PSMB1, PSMB4, PSMD9, PSME1, PTEN, PTGDS, PTGES2, PTGFRN, PTGR1, PTGR3, PTHLH, PTK7, PTN, PTP4A2, PTPN7, PTPN9, PTPRS, PXDN, PYGL, PZP, QPCT, QSOX2, RAB1A, RAB21, RAB22A, RAB31, RAB6B, RAD1, RAD23B, RARRES1, RARRES2, RBP1, RBP4, RBP5, RBP7, RCAN1, RECQL, REG1A, REG1B, REG3A, REG3G, REG4, RELT, REN, RET, RETN, RFESD, RGMA, RGMB, RGS18, RIDA, RIPK2, RNASE1, RNASE2, RNASE3, RNASE4, RNPEP, ROR1, ROR2, RPE, RPL12, RPS6KA1, RRM1, RSPO1, RSPO4, RTN4IP1, RTN4R, RTP4, S100A12, S100A14, S100A16, S100A2, S100A4, S100A6, S100A7, SAA1, SAA2, SAA4, SAR1A, SARS2, SBDS, SCARF1, SCARF2, SCG3, SCO2, SCUBE1, SCUBE3, SDF2, SDSL, SECTM1, SELENOW, SELP, SELPLG, SEMA3C, SEMA3E, SEMA3G, SEMA4A, SEMA5A, SEMA6A, SEMA6B, SEPSECS, SERPINA1, SERPINA10, SERPINA11, SERPINA12, SERPINA4, SERPINA5, SERPINA7, SERPINA9, SERPINB1, SERPINB13, SERPINB4, SERPINB5, SERPINB8, SERPIND1, SERPINE2, SERPINF1, SERPINF2, SERPING1, SERPINH1, SEZ6L, SF3B4, SFRP1, SFRP4, SFTPB, SFTPD, SGK3, SH2D1A, SH3BGRL2, SH3BP2, SH3GLB2, SHANK3, SHBG, SHH, SHMT1, SIAE, SIGLEC12, SIGLEC5, SIGLEC7, SIGLEC9, SIRPA, SIRPB1, SIRPG, SLAMF6, SLAMF7, SLITRK1, SLITRK3, SLITRK4, SLITRK5, SLITRK6, SMAD1, SMAP1, SMOC1, SMOC2, SMPDL3A, SNAP29, SNUPN, SNX1, SNX8, SOD3, SORCS1, SORD, SPARC, SPARCL1, SPATA20, SPINK1, SPINK2, SPINK4, SPINK6, SPINK7, SPINT1, SPINT2, SPINT3, SPOCK2, SPON1, SPP1, SRA1, SRGN, SRI, SRL, ST3GAL1, ST3GAL6, ST6GALNAC6, ST8SIA6, STAMBPL1, STARD5, STAT3, STIM1, STUB1, STX7, STX8, SULT1A3, SUMO3, SVEP1, SWAP70, SYK, SYTL4, TACO1, TAGLN2, TAPBPL, TAX1BP3, TBCB, TBCE, TCEA2, TCL1A, TCN1, TCN2, TEC, TEK, TEPSIN, TES, TESC, TF, TFF1, TFF2, TFPI, TFPI2, TGFBI, TGM3, TGM4, THBS2, THBS4, THG1L, THPO, THSD1, THYN1, TIGIT, TIMD4, TIMP1, TIMP2, TIMP3, TIMP4, TIRAP, TLE5, TLL1, TLR2, TMEM106A, TMEM132A, TMEM132B, TMEM132D, TMEM190, TMEM9, TNC, TNFAIP3, TNFAIP6, TNFAIP8, TNFRSF17, TNFRSF1A, TNFRSF1B, TNFRSF21, TNFSF12, TNFSF13B, TNFSF14, TNFSF15, TNFSF8, TNR, TP53I3, TPI1, TPM4, TPP1, TPST1, TPST2, TREM1, TREM2, TREML1, TREML2, TRIL, TRIM3, TRIP10, TSG101, TSTD1, TTL, TWSG1, TXNDC15, TXNL4B, UBASH3B, UBE2F, UBLCP1, UBXN2B, UCMA, UGDH, UGT1A6, ULK3, UNC45A, UNC5B, UNC5D, UPP1, UROD, UROS, USP15, USP8, UST, VAV1, VEGFA, VEGFC, VEGFD, VIM, VIT, VNN2, VOPP1, VPS26A, VSIR, VTA1, VTN, VWA1, VWA2, VWF, WARS1, WFDC1, WFDC2, WFDC5, WFIKKN1, WFIKKN2, WIF1, WWOX, XG, XRCC4, XXYLT1, YWHAB, ZG16, ZG16B, ZYX

Column: 41598_2024_80483_MOESM1_ESM.xlsx-Table_S4-Unnamed_1
Genes (1329): A1BG, A2M, A2ML1, A4GNT, ABLIM3, ABO, ACAA1, ACADSB, ACADVL, ACAN, ACAP2, ACAT2, ACE, ACP1, ACP5, ACP6, ACVRL1, ACY1, ACYP2, ADA2, ADAM22, ADAM23, ADAMTS13, ADAMTS15, ADAMTS5, ADAMTSL1, ADAMTSL2, ADGRE2, ADGRF5, ADGRG1, ADH1A, ADH1B, ADH1C, ADH5, ADH6, ADH7, ADI1, ADIPOQ, ADPRS, ADSS1, AGER, AGRN, AGT, AHSG, AIF1, AIF1L, AKR1A1, AKR7A2, AKR7A3, ALAD, ALDH1A1, ALDH3A1, ALDH3B1, ALDOC, ALKBH3, ALPG, AMY1A, AMY2A, AMY2B, ANG, ANGPT1, ANGPT2, ANGPTL1, ANGPTL3, ANGPTL4, ANKRD27, ANTXR2, ANXA1, ANXA11, ANXA2, ANXA4, ANXA5, ANXA7, AOC1, AOC2, AP2A2, APCS, APLP2, APMAP, APOA4, APOA5, APOB, APOBEC3G, APOC1, APOE, APOF, APOH, APOL1, APOL3, APOM, APP, ARB2A, ARF4, ARFIP1, ARG1, ARHGAP25, ARHGAP45, ARHGEF25, ARL3, ARL4D, ARRB1, ARSB, ART4, ASAH2, ASIP, ASL, ASPH, ASPN, ASRGL1, ATF6B, ATRN, ATXN3, AZGP1, B3GALT6, B3GLCT, B3GNT2, B3GNT8, B4GALT1, B4GALT2, B4GALT6, B4GALT7, BAG1, BCAM, BCAN, BDH2, BDNF, BID, BIN1, BLVRA, BLVRB, BMP10, BMP7, BOC, BPHL, BPIFA2, BPNT2, BRSK2, BST1, BTC, BTD, BTNL9, C1QC, C1QTNF3, C1QTNF5, C1QTNF9, C1R, C1RL, C1S, C1orf198, C1orf56, C2, C3, C5, C6, C7, C8G, C9, CA1, CA10, CA11, CA13, CA3, CA6, CA8, CACNA2D3, CADM1, CADM3, CALCB, CAMP, CAPG, CAPN2, CASS4, CAT, CBL, CBLN1, CBLN4, CCDC126, CCDC134, CCDC80, CCL11, CCL14, CCL15, CCL17, CCL18, CCL21, CCL22, CCL23, CCL25, CCL28, CCL3, CCL3L1, CCL5, CCL7, CCL8, CCM2, CCN4, CCN5, CCNH, CCS, CCT5, CD109, CD14, CD160, CD177, CD200, CD200R1, CD209, CD244, CD248, CD274, CD300A, CD300C, CD33, CD36, CD4, CD46, CD48, CD55, CD58, CD59, CD5L, CD7, CD72, CD86, CD8A, CDCP1, CDH17, CDH5, CDHR5, CDKN1B, CDNF, CDON, CEACAM8, CEL, CELA2A, CETN3, CFB, CFD, CFH, CFHR1, CFHR2, CFHR3, CFHR4, CFHR5, CFI, CFL2, CHAD, CHGA, CHGB, CHI3L1, CHI3L2, CHIT1, CHKB, CHL1, CHRD, CHST11, CHST12, CHST15, CHST4, CHST9, CILP2, CINP, CLEC11A, CLEC12A, CLEC4C, CLIC5, CLINT1, CLMP, CLN5, CLSTN1, CLSTN2, CMPK1, CNDP1, CNP, CNPY3, CNRIP1, CNTFR, CNTN1, CNTN4, COCH, COL10A1, COL11A2, COL15A1, COL18A1, COL1A1, COL2A1, COL3A1, COL6A1, COL6A2, COL6A3, COL9A1, COLEC11, COMP, CPA4, CPB1, CPB2, CPLX1, CPM, CPN2, CPNE1, CPOX, CPQ, CPZ, CR1, CR2, CRADD, CRAT, CREB3L4, CREG1, CRELD1, CRIPTO, CRISP2, CRISPLD2, CRKL, CRLF1, CRNN, CROT, CRTAC1, CRTAM, CRYBB1, CRYGD, CRYZ, CSF1R, CSF2RB, CSGALNACT2, CSRP1, CST1, CST2, CST3, CST4, CST5, CST7, CTRB1, CTRB2, CTSB, CTSD, CTSO, CTSS, CTSZ, CX3CL1, CXCL1, CXCL10, CXCL11, CXCL12, CXCL16, CXCL5, CXCL6, CYB5A, CYB5D2, CYB5R2, CYRIB, CYTL1, DAPK2, DAPP1, DARS2, DBNL, DCLK1, DCTD, DCTPP1, DCXR, DDX19A, DDX19B, DECR1, DEFA5, DEFB4A, DHX58, DKK3, DLD, DLK1, DLK2, DLL1, DLL4, DNAJB1, DNAJB12, DNAJB14, DNAJB4, DNAJB6, DNAJB9, DNAJC10, DNER, DNPH1, DPEP1, DPEP2, DPP7, DPT, DPY30, DSCAM, DSG2, DTD1, DTD2, DUT, DYNLL2, EBI3, ECH1, ECHS1, ECI1, ECI2, ECM1, EDAR, EDIL3, EFNA3, EFNA4, EFNB2, EGF, EGFLAM, EGFR, EGLN1, EIF1AD, ELANE, ELMO1, EMILIN3, ENG, ENGASE, ENO1, ENO3, ENPEP, ENPP5, ENPP6, ENPP7, ENTPD5, ENTPD6, EPB41, EPHA1, EPHA10, EPHB1, EPHB4, EPO, ERAP1, ERAP2, ERBB3, ERO1B, ESAM, ESD, ESM1, ESS2, ETFA, EVA1C, EVL, F10, F11, F13B, F2, F5, F7, FABP1, FAH, FAIM, FAM171B, FAM234B, FAM3B, FAM3D, FAS, FASN, FBLN1, FBLN5, FBP1, FBP2, FCER2, FCGR2A, FCGR2B, FCGR3A, FCGR3B, FCMR, FCN1, FCN2, FCN3, FCRL1, FCRL3, FCRL4, FCRL6, FCRLB, FER, FETUB, FGF23, FGFBP3, FGFR3, FGG, FGL1, FGR, FH, FIS1, FJX1, FKBP1B, FKBP2, FKBP4, FKBP7, FLII, FLRT2, FLRT3, FLT4, FMOD, FN1, FOLR2, FOXO3, FRZB, FSTL1, FSTL4, FTCD, FTL, FUT3, FUT5, FUT8, GAA, GALNT13, GALNT16, GALP, GAS1, GAS6, GATM, GC, GCA, GCKR, GCLM, GDF15, GFER, GFRA1, GFRA2, GFRAL, GFUS, GGH, GGPS1, GHR, GHRL, GKN2, GLCE, GLIPR2, GLRX, GLRX2, GLRX3, GLTPD2, GM2A, GMFG, GMPR, GMPR2, GNLY, GNMT, GNPDA1, GNPTG, GOLM1, GOLM2, GP6, GPC1, GPC5, GPCPD1, GPNMB, GPX7, GRAP2, GREM1, GRN, GSR, GSTA1, GSTM3, GSTO1, GSTP1, GSTZ1, GUK1, GXYLT1, GZMA, GZMB, GZMK, H6PD, HADH, HAGH, HAMP, HAPLN1, HAVCR1, HAVCR2, HBQ1, HBZ, HDGF, HDGFL3, HDHD3, HEBP1, HEXB, HEXIM1, HEXIM2, HGD, HGFAC, HHIP, HIBCH, HJV, HK2, HLA-DQA2, HOMER2, HP, HPCAL1, HPGDS, HRG, HS6ST1, HS6ST3, HSD17B14, HSP90B1, HSPA1A, HSPA1L, HSPG2, HTATIP2, HTN3, HTRA1, HYAL1, IBSP, ICAM1, ICAM4, ICAM5, IDH1, IDI1, IDI2, IFI16, IFIT3, IFNAR1, IFNGR1, IFNLR1, IGDCC4, IGF2R, IGFALS, IGFBP1, IGFBP2, IGFBP3, IGFBP4, IGFBP5, IGFBP7, IGFLR1, IGLL1, IGLON5, IGSF8, IL10RB, IL12B, IL12RB1, IL15RA, IL16, IL17B, IL17RA, IL18BP, IL18RAP, IL1R1, IL1R2, IL1RAP, IL1RN, IL20RA, IL22, IL27RA, IL2RB, IL33R, IL36R, IL5RA, IL6R, IL6ST, INHBB, INPP5B, INSL5, IRAG1, IRF3, ISG15, ISLR2, ISOC1, ITGA2, ITIH1, ITIH2, ITIH3, ITIH4, ITIH5, ITPA, ITPKA, IVD, JUND, KCNAB2, KDR, KIAA1549L, KIR2DL4, KIR2DS2, KIR3DS1, KIRREL2, KL, KLB, KLC1, KLK10, KLK11, KLK12, KLK13, KLK14, KLK3, KLK7, KLK8, KLRB1, KNG1, KPNA6, KREMEN1, KRT20, KRT5, KYAT3, KYNU, LAG3, LAMC2, LANCL1, LAP3, LARGE1, LAYN, LBP, LCN1, LCN2, LCP1, LCT, LDHA, LDHB, LDLRAP1, LEAP2, LECT2, LEFTY2, LEPR, LGALS2, LGALS3, LGALS3BP, LGALS4, LGALS9, LGALSL, LGMN, LGR4, LHB, LIFR, LILRA2, LILRA3, LILRA4, LILRA5, LILRB1, LILRB2, LILRB3, LILRB5, LIPN, LMAN2L, LOXL3, LPO, LRIG1, LRP11, LRP12, LRP4, LRP8, LRRC15, LRRTM4, LSAMP, LTF, LY75, LY9, LYPD3, LYPLAL1, LYVE1, LYZ, LZIC, MAD1L1, MAGI2, MAN1A2, MAN1C1, MAN2B2, MANBA, MANEA, MANF, MANSC1, MANSC4, MAP1LC3A, MAPK12, MAPK13, MAPK8, MAPK9, MAPKAPK2, MAPRE1, MAPRE2, MARK3, MATN2, MATN3, MATN4, MAX, MBL2, MCEE, MCEMP1, MCF2L, MDGA1, MDGA2, MDK, MET, METAP1, METTL24, MFAP4, MFGE8, MGAT1, MGAT2, MGAT4B, MGP, MIA, MICA, MICB, MINPP1, MMP1, MMP10, MMP12, MMP19, MMP7, MMP8, MMP9, MOB1A, MPG, MPO, MPPED2, MPST, MRC1, MRC2, MSMB, MSMP, MSR1, MST1, MTHFD2, MTHFS, MTHFSD, MTRF1L, MUC16, MVD, MX1, MXRA7, MYBPC1, MYOC, MYOM2, MYORG, MYZAP, NAAA, NADK, NAGK, NAGLU, NAGPA, NANS, NAPG, NAXE, NCAM1, NCAM2, NCAN, NCR1, NCR3, NDE1, NDST1, NECTIN4, NEK7, NELL1, NEO1, NETO1, NFASC, NHEJ1, NID1, NID2, NLGN1, NMB, NME2, NME4, NMRAL1, NMRK1, NMT2, NNMT, NOG, NOTCH1, NPDC1, NPL, NPNT, NPPA, NPPB, NPTX1, NPTX2, NPTXR, NPW, NQO1, NQO2, NRCAM, NRP1, NRP2, NT5C, NT5C2, NT5C3A, NT5C3B, NT5DC3, NT5E, NT5M, NTF3, NTM, NTN1, NTN4, NTNG1, NTRK2, NTRK3, NUCB1, NUDT1, NUDT2, NUDT5, OAF, OBP2B, OGN, OLFM1, OLFM2, OLFML3, OSMR, OVCA2, OXT, PAICS, PAM, PARK7, PATE4, PCBD1, PCBD2, PCDH10, PCDH9, PCNP, PCOLCE, PCOLCE2, PCSK1, PCSK2, PCSK7, PCSK9, PCYOX1, PDCD1LG2, PDCD6, PDCD6IP, PDGFD, PDGFRB, PDGFRL, PDHX, PDIA5, PDLIM1, PDLIM4, PDXK, PEAR1, PEBP1, PECR, PENK, PEX14, PF4V1, PFKM, PGLYRP1, PGLYRP2, PGLYRP3, PGM1, PGM2, PGP, PHPT1, PI3, PIANP, PIGR, PILRA, PIP, PKDCC, PKP2, PLA2G12B, PLA2G2A, PLA2R1, PLAAT2, PLAT, PLAU, PLAUR, PLCG1, PLCG2, PLEK, PLEKHA1, PLEKHA7, PLG, PLOD2, PLTP, PLXNA1, PLXNA4, PLXNB2, PLXNC1, PMM2, PMVK, PNKP, PNLIP, PNLIPRP1, PNLIPRP2, PNP, POFUT3, POGLUT3, POLI, POLM, POR, POSTN, PPA1, PPA2, PPCS, PPIC, PPID, PPIE, PPIH, PPIL1, PPP1R14A, PPP1R1A, PPT1, PRCP, PRDX6, PREP, PRG2, PRKCA, PRKCSH, PROC, PROK2, PROS1, PRSS1, PRSS2, PRSS22, PRSS27, PRSS57, PRTN3, PRXL2A, PSAP, PSAPL1, PSAT1, PSG3, PSG4, PSG5, PSG7, PSMB1, PSMB4, PSMD9, PSME1, PSME2, PTEN, PTGDS, PTGES2, PTGFRN, PTGR1, PTGR3, PTHLH, PTK7, PTN, PTPN7, PTPN9, PTPRJ, PTPRS, PXDN, PYGL, PZP, QPCT, QPCTL, QSOX2, RAB1A, RAB21, RAB31, RAB6B, RAD1, RAD23B, RARRES1, RARRES2, RBP1, RBP4, RBP5, RBP7, RCAN1, RCN1, REG1A, REG1B, REG3A, REG3G, REG4, RELT, REN, RET, RETN, RFESD, RGMA, RGMB, RGS18, RIPK2, RMDN1, RNASE1, RNASE2, RNASE3, RNASE4, RNPEP, ROR1, ROR2, RPE, RPL12, RPS6KA1, RRM1, RSPO1, RSPO3, RSPO4, RTN4IP1, RTN4R, RTP4, S100A12, S100A14, S100A16, S100A2, S100A4, S100A6, S100A7, SAA1, SAA2, SAA4, SAR1A, SARS2, SBDS, SCARF1, SCARF2, SCO2, SCUBE1, SCUBE3, SDF2, SDSL, SECTM1, SELP, SELPLG, SEMA3C, SEMA3E, SEMA3G, SEMA4A, SEMA4C, SEMA5A, SEMA6B, SEPSECS, SERPINA1, SERPINA10, SERPINA11, SERPINA12, SERPINA3, SERPINA4, SERPINA5, SERPINA9, SERPINB1, SERPINB13, SERPINB4, SERPINB5, SERPINB8, SERPINC1, SERPIND1, SERPINE2, SERPINF1, SERPINF2, SERPING1, SERPINH1, SEZ6L, SF3B4, SFRP1, SFRP4, SFTPB, SFTPD, SGK3, SH3BGRL2, SH3BP2, SH3GLB2, SHANK3, SHBG, SHH, SHMT1, SIAE, SIGLEC12, SIGLEC6, SIGLEC7, SIGLEC9, SIRPA, SIRPB1, SIRPG, SLAMF6, SLAMF7, SLITRK1, SLITRK3, SLITRK5, SMAD1, SMAP1, SMOC1, SMOC2, SMPDL3A, SNAP29, SNUPN, SNX1, SNX8, SOD3, SORCS1, SORD, SPARCL1, SPATA20, SPINK1, SPINK2, SPINK4, SPINK6, SPINK7, SPINT1, SPINT2, SPINT3, SPOCK2, SPOCK3, SPON1, SPP1, SRA1, SRGN, SRI, SRL, ST3GAL1, ST6GALNAC6, ST8SIA6, STAMBPL1, STARD5, STAT3, STIM1, STUB1, STX7, STX8, SULT1A3, SUMO3, SVEP1, SWAP70, SYK, TAGLN, TAGLN2, TAPBP, TAPBPL, TAX1BP3, TBCB, TBCE, TCEA2, TCL1A, TCN1, TCN2, TEC, TEK, TEPSIN, TES, TESC, TF, TFF1, TFF2, TFPI, TFPI2, TGFBI, TGFBR3, TGM3, TGM4, THBS2, THBS4, THG1L, THSD1, THYN1, TIGIT, TIMD4, TIMP2, TIMP3, TIMP4, TIRAP, TLE5, TLL1, TLR1, TLR2, TMEM106A, TMEM132A, TMEM132B, TMEM132D, TMEM190, TMEM9, TNC, TNFAIP3, TNFAIP6, TNFAIP8, TNFRSF11B, TNFRSF17, TNFRSF1A, TNFRSF1B, TNFRSF21, TNFSF12, TNFSF13B, TNFSF14, TNFSF15, TNFSF8, TNR, TNXB, TP53I3, TPI1, TPM4, TPP1, TPST2, TREM1, TREM2, TREML1, TREML2, TRIL, TRIM3, TRIP10, TSG101, TSSC4, TSTD1, TTL, TXNDC15, TXNL4B, UAP1, UBASH3B, UBE2F, UBLCP1, UBXN2B, UCMA, UGDH, UGT1A1, UGT1A6, ULK3, UNC45A, UNC5B, UNC5D, UPP1, UROD, UROS, USP15, USP8, UST, VARS1, VAV1, VEGFA, VEGFC, VIM, VIT, VNN2, VOPP1, VPS26A, VSIR, VTA1, VTI1B, VTN, VWA1, VWF, WFDC1, WFDC2, WFDC5, WFIKKN1, WFIKKN2, WIF1, WWOX, XRCC4, XXYLT1, YWHAB, ZG16, ZG16B, ZYX

Column: 41598_2024_80483_MOESM1_ESM.xlsx-Table_S6-Table_S6_The_MR_analysis_of_Proteome_wide_Mendelian_Randomization_FinnGen
Genes (1314): A1BG, AAMDC, ABO, ACAA1, ACADSB, ACAN, ACE, ACHE, ACP1, ACP5, ACP6, ACRBP, ACVRL1, ACY3, ACYP1, ADA, ADA2, ADAM12, ADAM15, ADAM22, ADAM23, ADAM8, ADAM9, ADAMTS13, ADAMTS15, ADAMTS16, ADAMTS4, ADAMTS8, ADAMTSL2, ADAMTSL4, ADAMTSL5, ADD1, ADGRB3, ADGRD1, ADGRE1, ADGRE2, ADGRE5, ADGRG1, ADM, AFAP1, AGRN, AGRP, AGT, AGXT, AHCY, AHNAK2, AHSG, AHSP, AIF1L, AKR1B1, AKR1C4, AKR7L, ALCAM, ALDH3A1, ALDH5A1, ALPP, AMBP, AMIGO1, AMIGO2, AMN, AMPD3, AMY2A, AMY2B, ANG, ANGPT1, ANGPT2, ANGPTL1, ANGPTL2, ANGPTL3, ANGPTL4, ANGPTL7, ANKMY2, ANKRD54, ANPEP, ANXA10, ANXA2, ANXA4, ANXA5, AOC1, AOC3, AP3B1, APBB1IP, APEX1, APOA2, APOBR, APOC1, APOD, APOE, APOH, APP, APPL2, APRT, ARG1, ARG2, ARHGAP25, ARHGAP45, ARHGEF10, ARHGEF5, ARL2BP, ARSA, ARSB, ART3, ART5, ASAH1, ASAH2, ASGR2, ASPN, ASRGL1, ATOX1, ATRAID, ATRN, ATXN3, AXL, AZU1, B3GNT7, B4GAT1, BACC1, BAG3, BANK1, BCAM, BCAN, BCAT1, BCHE, BCL2L15, BDNF, BGLAP, BID, BLMH, BLNK, BLVRB, BMP10, BMP6, BMPER, BNIP3L, BOC, BOLA1, BPIFA2, BPIFB1, BPIFB2, BRSK2, BSG, BST1, BST2, BTC, BTD, BTN3A2, C1QA, C1QL2, C1QTNF5, C1QTNF9, C1R, C1RL, C1S, C2CD2L, C3, C4BPB, C6orf58, C7, C8B, C9, CA1, CA12, CA13, CA14, CA2, CA3, CA4, CA5A, CA6, CA9, CALB1, CALB2, CALCA, CALCB, CALCOCO2, CAMKK1, CAPG, CAPS, CARHSP1, CASP10, CASP3, CASP7, CASP9, CBLN4, CC2D1A, CCDC50, CCDC80, CCL13, CCL14, CCL15, CCL16, CCL17, CCL18, CCL20, CCL21, CCL22, CCL23, CCL24, CCL25, CCL26, CCL27, CCL28, CCL3, CCL4, CCL7, CCL8, CCN2, CCN3, CCN4, CCN5, CCS, CD101, CD109, CD14, CD160, CD164, CD164L2, CD177, CD1C, CD200, CD200R1, CD207, CD209, CD22, CD226, CD244, CD27, CD274, CD276, CD28, CD2AP, CD300A, CD300C, CD300LF, CD300LG, CD302, CD33, CD38, CD4, CD40, CD46, CD48, CD5, CD55, CD58, CD59, CD5L, CD6, CD7, CD70, CD72, CD74, CD80, CD83, CD84, CD86, CD8A, CDA, CDC27, CDCP1, CDH1, CDH15, CDH17, CDH2, CDH23, CDH3, CDH6, CDHR1, CDHR5, CDKN1A, CDNF, CDON, CEACAM1, CEACAM16, CEACAM19, CEACAM20, CEACAM21, CEACAM5, CEACAM6, CEACAM8, CEBPB, CELA2A, CELA3A, CELSR2, CEMIP2, CENPF, CEP112, CEP85, CES1, CES2, CES3, CFD, CFH, CFHR2, CFHR4, CFHR5, CGREF1, CHAC2, CHAD, CHCHD10, CHCHD6, CHGA, CHGB, CHI3L1, CHIT1, CHL1, CHLSN, CHMP1A, CHMP6, CHRDL2, CIT, CKAP4, CLEC10A, CLEC11A, CLEC12A, CLEC14A, CLEC1A, CLEC1B, CLEC3B, CLEC4G, CLEC4M, CLEC5A, CLEC7A, CLGN, CLIC5, CLMP, CLPS, CLSTN2, CLSTN3, CLU, CLUL1, CMC1, CNDP1, CNPY4, CNTN1, CNTN2, CNTN3, CNTN4, CNTN5, CNTNAP2, COCH, COL18A1, COL24A1, COL28A1, COL2A1, COL3A1, COL4A1, COL5A1, COL6A3, COL9A1, COLEC12, COMP, COMT, CPA2, CPA4, CPB1, CPB2, CPE, CPM, CPOX, CPPED1, CPQ, CPVL, CPXM1, CPXM2, CR1, CR2, CRACR2A, CREG1, CRELD1, CRELD2, CRH, CRHBP, CRIM1, CRIP2, CRISP2, CRISP3, CRNN, CRTAC1, CRTAM, CRYBB1, CRYGD, CRYM, CSF1, CSF1R, CSF2RB, CSF3R, CSPG4, CST1, CST3, CST5, CST6, CST7, CSTB, CTBS, CTF1, CTHRC1, CTRB1, CTRC, CTRL, CTSB, CTSC, CTSD, CTSE, CTSF, CTSH, CTSO, CTSS, CTSV, CTSZ, CWC15, CX3CL1, CXCL1, CXCL10, CXCL11, CXCL12, CXCL13, CXCL14, CXCL16, CXCL17, CXCL5, CXCL6, CXCL8, CYB5R2, CYTL1, DAPK2, DAPP1, DARS1, DBH, DBI, DBNL, DCBLD2, DCC, DCTD, DCXR, DDAH1, DDC, DDI2, DECR1, DHRS4L2, DKK1, DKK3, DKK4, DKKL1, DLK1, DLL1, DNAJB1, DNAJB6, DNAJC6, DNER, DNM1, DNMBP, DNPEP, DNPH1, DOC2B, DPEP1, DPEP2, DPP10, DPP6, DPP7, DPT, DPY30, DRAXIN, DRC8, DSC2, DSCAM, DSG2, DSG3, DSG4, DTD1, DTX3, DTYMK, DUSP29, EBAG9, ECE1, ECHDC3, ECHS1, ECI2, ECM1, EDAR, EDDM3B, EDIL3, EDN1, EFCAB14, EFEMP1, EFHD1, EFNA4, EGF, EGFL7, EGFLAM, EGFR, EGLN1, EHBP1, EHD3, ENAH, ENDOU, ENG, ENO2, ENPP2, ENPP5, ENPP6, ENPP7, ENSA, ENTPD2, ENTPD5, ENTPD6, ENTR1, EPGN, EPHA1, EPHA2, EPHA4, EPHB4, EPHB6, EPO, EPPK1, EPS8L2, ERBB2, ERBB3, ERBB4, ESM1, ESYT2, EVI5, EXTL1, F11, F12, F13B, F2, F3, F7, FABP1, FABP2, FABP3, FABP5, FABP9, FADD, FAM13A, FAM171B, FAM20A, FAM3B, FAM3D, FAP, FAS, FBLN2, FBP1, FCAMR, FCAR, FCER1A, FCER2, FCGR2A, FCGR2B, FCGR3B, FCN1, FCN2, FCRL1, FCRL2, FCRL3, FCRL5, FCRL6, FCRLB, FDX1, FES, FETUB, FGA, FGF2, FGF21, FGF5, FGFBP1, FGFBP2, FGFBP3, FGFR2, FGFR4, FGL1, FGR, FHIT, FKBP5, FLRT2, FLT3LG, FLT4, FN1, FNDC1, FOLR1, FOLR2, FOLR3, FOXO1, FRZB, FSHB, FSTL1, FSTL3, FTCD, FUCA1, FUOM, FURIN, FUT8, FXN, FXYD5, GAL, GALNT10, GALNT2, GALNT3, GALNT5, GAS6, GASK1A, GBP1, GBP2, GBP4, GC, GCLM, GCNT1, GDF15, GDNF, GFAP, GFRA1, GFRA2, GFRAL, GGACT, GGCT, GGH, GGT1, GGT5, GHR, GIMAP7, GIPC2, GIPC3, GLB1, GLO1, GLRX, GLRX5, GLT8D2, GM2A, GMFG, GMPR, GMPR2, GNAS, GNLY, GNPDA1, GNPDA2, GOLGA3, GORASP2, GP1BA, GP6, GPA33, GPC1, GPC5, GPD1, GPHA2, GPIHBP1, GPNMB, GPR15LG, GPR37, GRAP2, GRHPR, GRIK2, GRK5, GRN, GRP, GSTA1, GSTA3, GSTM4, GSTP1, GSTT2B, GUCA2A, GUSB, GZMA, GZMB, HAGH, HAVCR1, HBEGF, HBQ1, HBZ, HDDC2, HDGF, HEG1, HGFAC, HIP1R, HMBS, HMCN2, HNMT, HPGDS, HRC, HRG, HS1BP3, HS3ST3B1, HS6ST1, HSBP1, HSD17B14, HSDL2, HSPB1, HSPG2, HYAL1, ICAM1, ICAM2, ICAM3, ICAM4, ICAM5, ICOSLG, IDI2, IDO1, IDUA, IFI30, IFNAR1, IFNG, IFNGR1, IFNGR2, IFNL1, IFNLR1, IGDCC4, IGF1R, IGF2R, IGFBP2, IGFBP3, IGFBP6, IGFBP7, IGFBPL1, IGSF21, IGSF3, IGSF9, IL10RA, IL10RB, IL12B, IL12RB1, IL15RA, IL16, IL17D, IL17F, IL17RA, IL17RB, IL18, IL18BP, IL18R1, IL19, IL1R1, IL1R2, IL1RAP, IL1RN, IL22, IL22RA1, IL2RA, IL31RA, IL32, IL33R, IL34, IL36A, IL36G, IL36R, IL4R, IL5RA, IL6R, IL7R, INHBB, INHBC, INSL4, INSL5, IPCEF1, IQGAP2, IRAK4, ISLR2, ISM1, IST1, ITGA11, ITGA2, ITGA6, ITGAV, ITGB6, ITGB7, ITGBL1, ITIH3, ITIH4, ITIH5, ITPA, JAM2, JAM3, KAZALD1, KDR, KEL, KHK, KIAA0319, KIF1C, KIR2DL2, KIR2DL3, KIR2DS4, KIR3DL1, KIR3DL2, KIRREL2, KIT, KLB, KLK10, KLK11, KLK12, KLK13, KLK14, KLK15, KLK4, KLK6, KLK7, KLK8, KLKB1, KLRD1, KLRF1, KLRK1, KRT18, KRT19, KYAT1, KYNU, LACTB2, LAG3, LAIR1, LAIR2, LAMA4, LAMB1, LAMP1, LAYN, LBP, LCAT, LCN15, LCP1, LECT2, LEFTY2, LEPR, LGALS1, LGALS3, LGALS3BP, LGALS4, LGALS8, LGALS9, LGMN, LHPP, LIFR, LILRA2, LILRA3, LILRA5, LILRA6, LILRB1, LILRB2, LILRB4, LILRB5, LIPF, LMNB1, LMNB2, LPA, LPL, LPO, LRG1, LRIG1, LRIG3, LRP11, LRPAP1, LRRC25, LRRC37A2, LRRC38, LRRN1, LRTM2, LSP1, LTBP2, LTBP3, LTBR, LUZP2, LXN, LY6D, LY75, LY9, LY96, LYPD3, LYPD8, LYSMD3, LYVE1, MAMDC2, MAMDC4, MAN1A2, MAN2B2, MANF, MANSC4, MAP2, MAP2K1, MAP4K5, MAPK13, MAPKAPK2, MARCO, MASP1, MATN2, MATN3, MB, MBL2, MCAM, MCEMP1, MDGA1, MDK, MECR, MEGF10, MEGF11, MEGF9, MELTF, MEP1A, MEP1B, MEPE, MERTK, MET, MFGE8, MGLL, MGMT, MIA, MICALL2, MIF, MILR1, MINK1, MME, MMP1, MMP10, MMP12, MMP13, MMP3, MMP7, MMP8, MMP9, MOCS2, MPHOSPH8, MPI, MPO, MRC1, MRI1, MSLN, MSMB, MSR1, MST1, MSTN, MTHFD2, MTHFSD, MTIF3, MTUS1, MUC13, MUC16, MUC2, MYDGF, MYOC, MYOM2, NAA80, NAAA, NADK, NAGPA, NAP1L4, NAPRT, NBL1, NCAM1, NCAM2, NCR1, NCR3LG1, NCS1, NECTIN2, NECTIN4, NELL1, NFASC, NFATC1, NFE2, NFKB1, NFU1, NHERF2, NHLRC3, NID1, NID2, NINJ1, NIT1, NIT2, NMI, NMNAT1, NOS1, NOS2, NOTCH1, NOTCH2, NOTCH3, NPC2, NPHS1, NPL, NPPB, NPPC, NPTX1, NPTX2, NPTXR, NPY, NRCAM, NRP1, NRP2, NRTN, NT5C, NT5E, NTF3, NTRK2, NTRK3, NUB1, NUCB2, NUDT16, NUDT2, NUDT5, NXPH3, OBP2B, OCLN, ODAM, OGA, OGFR, OGN, OLFM4, OLR1, OMD, OMG, OPTC, ORM1, OSCAR, OSMR, OSTN, OTOA, OXT, PADI2, PADI4, PAEP, PALM, PALM2AKAP2, PAM, PAMR1, PAPPA, PARD3, PARP1, PBLD, PCBP2, PCDH12, PCDH17, PCDH9, PCDHB15, PCOLCE, PCSK7, PDCD1, PDCD1LG2, PDCD5, PDCD6, PDE5A, PDGFRA, PDGFRB, PDIA5, PDLIM7, PDZD2, PDZK1, PEAR1, PECR, PENK, PER3, PF4, PFKFB2, PGA4, PGF, PGLYRP1, PGLYRP2, PGLYRP4, PHACTR2, PHYKPL, PI16, PI3, PIGR, PIK3AP1, PIK3IP1, PILRA, PILRB, PINLYP, PKD1, PKLR, PLA2G10, PLA2G15, PLA2G2A, PLAT, PLAU, PLAUR, PLB1, PLCB2, PLG, PLSCR3, PLTP, PLXDC1, PLXDC2, PLXNB2, PM20D1, PMM2, PMS1, PNLIPRP1, PNLIPRP2, PNMA1, PODXL, PODXL2, POMC, PON1, PON2, PON3, POSTN, PPCDC, PPP1R14A, PPP1R14D, PPP2R5A, PRAP1, PRDX2, PRDX5, PRELP, PRG3, PRKAB1, PRKD2, PRND, PROCR, PROK1, PROS1, PRR4, PRRT3, PRSS2, PRSS22, PRSS27, PRSS53, PRTFDC1, PRTG, PRTN3, PSAP, PSAPL1, PSCA, PSG1, PSRC1, PSTPIP2, PTGR1, PTH1R, PTN, PTPRB, PTPRC, PTPRF, PTPRH, PTPRK, PTPRM, PTPRS, PTPRZ1, PTX3, PVALB, PVR, PXDNL, PXN, PYDC1, PZP, QDPR, QPCT, QSOX1, RAB11FIP3, RAB44, RABGAP1L, RANBP1, RAPGEF2, RARRES1, RASSF2, RBKS, RBP1, RBP2, RBPMS2, RECK, REG1A, REG1B, REG3A, REG3G, REG4, RELT, REN, RET, RETN, RGMA, RIDA, RIGI, RILPL2, RLN2, RNASE1, RNASE10, RNASE3, RNASE4, RNASE6, RNASET2, RNF149, RNF43, ROBO1, ROBO2, ROR1, RPE, RSPO1, RSPO3, RTBDN, RTN4IP1, RTN4R, S100A12, S100A13, S100A16, S100A3, S100A4, S100P, SAA4, SAMD9L, SAT2, SAXO6, SBSN, SCARA5, SCARB2, SCARF1, SCARF2, SCG3, SCGB1A1, SCGB3A2, SCLY, SCN4B, SCPEP1, SCRG1, SCRN1, SDC1, SDC4, SDCCAG8, SDHB, SDK2, SEC31A, SELE, SELENOP, SELL, SELP, SELPLG, SEMA3F, SEMA6C, SEMA7A, SEPTIN9, SERPINA1, SERPINA11, SERPINA12, SERPINA3, SERPINA4, SERPINA5, SERPINA6, SERPINA9, SERPINB1, SERPINB5, SERPINB6, SERPINB8, SERPINB9, SERPINC1, SERPINE1, SERPINE2, SERPINF1, SERPINH1, SERPINI1, SERPINI2, SETMAR, SEZ6L, SEZ6L2, SF3B4, SFRP1, SFRP4, SFTPA1, SFTPA2, SFTPD, SGSH, SH3BP1, SH3GLB2, SHBG, SHISA5, SHMT1, SHPK, SIAE, SIGLEC1, SIGLEC10, SIGLEC5, SIGLEC6, SIGLEC7, SIGLEC8, SIGLEC9, SIRPA, SIRPB1, SLA2, SLAMF1, SLAMF6, SLAMF7, SLAMF8, SLC16A1, SLC39A5, SLC4A1, SLITRK6, SLURP1, SMAD3, SMOC1, SMOC2, SMPD1, SMPD3, SMPDL3A, SNAP25, SNAP29, SNCA, SNCG, SNED1, SNX15, SOD1, SOD2, SOD3, SORCS2, SORD, SORT1, SPAG1, SPARC, SPARCL1, SPESP1, SPINK1, SPINK2, SPINK4, SPINK5, SPINK6, SPINK8, SPINT1, SPINT2, SPOCK1, SPON1, SPON2, SPRR3, SPRY2, SPTLC1, SSC4D, SSC5D

Column: 41598_2024_80483_MOESM1_ESM.xlsx-Table_S7-Table_S7_The_sensitive_analysis_of_Proteome_wide_Mendelian_Randomization_in_meaningful_result; 41598_2024_80483_MOESM1_ESM.xlsx-Table_S8-Table_S8_The_results_of_colocalization_analysis
Genes (11): ADH1B, CRYZL1, EFNB1, GM2A, GPC6, HTR7, INS, RGS7, TNFRSF1B, TP53I11, UXS1

Column: 41598_2024_80483_MOESM1_ESM.xlsx-Table_S9-Table_S9_Druggability_of_proteins_potentially_causally_associated_with_cirrhosis_Drugbank; 41598_2024_80483_MOESM1_ESM.xlsx-Table_S11-Table_S11_The_raw_result_of_Phenome-wide_Mendelian_Randomization; 41598_2024_80483_MOESM1_ESM.xlsx-Table_S12-Table_S12_The_mean_result_of_Phenome-wide_Mendelian_Randomization
Genes (6): ADH1B, APOE, GM2A, NCAN, PSG5, SERPINA1
